Paper: PMC9742488
Source: Rummagene, which extracts columns of genes from supplementary tables. Genes are given as human symbols even where the study used another organism, and not in the table's order.

Column: CTM2-12-e1136-s002.xlsx-Sheet1-Unnamed_2
Caption: strongly upregulated CSC marker in CrT cells compared with BEAS‐2B cells (Figure 1A, Table **S1**)  Supplementary Information  Click here for additional data file
Genes (16): ALDH1A1, KLF17, THY1, EGF, DACH1, PLAT, ABCB5, SOX2, MAML1, KLF4, AXL, DKK1, FOXP1, WWC1, EPCAM, TWIST1
